Paper: PMC4514592
Source: Rummagene, which extracts columns of genes from supplementary tables. Genes are given as human symbols even where the study used another organism, and not in the table's order.

Column: v1.xml-Table_1-Unnamed_0
Genes (7): IL4, MT-CO2, MT-CO1, POMC, IL10, GAPDH, IL6
